Source: Rummagene, which extracts columns of genes from supplementary tables. Genes are given as human symbols even where the study used another organism, and not in the table's order.

Genes (381): AAMDC ABHD3 ACAD11 ACADM ACOT4 ACSS2 ACTL6B ADA ADGRB3 ADRM1 AFAP1 AGO2 AHCY AHSA1 AK3 AKIP1 AKR1B1 ALG3 AMD1 ANAPC11 ANGPTL2 ARAP3 ARHGDIA ARL8B ARMC10 ARMCX1 ARPC1A ARPC1B ASS1 ATG16L1 ATL3 ATP6AP1 AVEN B9D2 BCAP29 BCHE BRD2 BRI3 BTBD1 BTBD6 BUB1 C19orf12 C3orf70 CA10 CALD1 CALM1 CARMIL1 CBX4 CCDC25 CCDC88C CCNO CCNQ CDC16 CDC40 CDH11 CENPV CETN2 CFAP300 CHAC2 CIAO2B CKLF CKMT1A CKMT1B CLIP3 CMTM4 COA4 COPS4 COQ2 CORO2A COTL1 CPED1 CPNE8 CSE1L CTDSP2 CTNNA2 CTTN CYFIP2 DDX24 DGUOK DHRS11 DHTKD1 DHX30 DLD DNMT3B DONSON DPYSL4 DTNA DYNC2I2 E2F2 EBF1 EBF3 EBPL EIF4E3 ELOVL6 EMD EML1 ENDOG ENKD1 ENO2 ENOSF1 EPAS1 ETS1 ETV5 EVA1C EYA4 FAM120AOS FAM167A FAM184A FAM50A FAM53C FASTK FBXO8 FHL2 FIBP FNBP1 FOXM1 FOXO3 FZD7 GABRG2 GET1 GFRA2 GLB1L2 GLIPR2 GLS GNAI2 GNB2 GON7 GPR22 GPRC5C GSDME GSE1 GSS GSTP1 GTF3C6 H2AJ HADH HAUS4 HAUS7 HDDC2 HIBADH HIBCH HIGD1A HMGCR HMGCS1 HNRNPA1 HOXC4 HS3ST2 HSPA1B IDH3G IFNGR1 IL11RA IL27RA ING3 INSIG1 INTS12 ISOC1 ITGA6 ITM2A ITPA ITPK1 ITPKA ITPR3 JAM2 JMJD8 KCNMA1 KIF1B KIF26A KLC1 KTN1 LAMA5 LAMP5 LCLAT1 LINGO2 LKAAEAR1 LMBR1 MAP1LC3A MAP7D1 MAPT MCM10 ME2 MED4 METTL23 MFGE8 MID1 MIMS2 MMD MOAP1 MORF4L2 MPC1 MRPL47 MRPS15 MSH2 MTHFD2 MTPN MYDGF MYH9 MYO19 MZF1 NABP1 NBL1 NCAM1 NCAM2 NCK2 NCOR2 NDRG4 NEK1 NFIB NFKB1 NIBAN2 NIN NOAZFP NOMO2 NPM3 NSDHL NSMF NT5DC2 NUBP1 NUDT14 NUDT3 OMA1 OSGEPL1 OSTF1 OTUB1 PALD1 PAQR8 PARP2 PARVB PCBP2 PCK2 PDE4B PDE9A PDLIM3 PDSS2 PDXK PFN1 PGAM4 PGRMC2 PHLDA1 PHLDB1 PIAS4 PIP4K2A PJA2 PKN3 PLD5 PLEKHA6 PMPCB POLE2 POLR1C POLR2H POLR3A PON2 POPDC3 PPA2 PPDPF PPP1R14A PPP1R35 PRICKLE1 PROK2 PRORP PSMB10 PSMD8 PTBP3 PTGER2 PTGR1 PXMP2 RAB22A RAB35 RAB5C RAMP2 RAP1GDS1 RENBP REX1BD RFC2 RNF121 RNF181 RPF2 RPL13A RPL9 RPS15A RPS23 RPS4X RPS6KB2 RTKN RTL5 RTN1 RTTN RXRB SACK1D SCARF2 SCPEP1 SDHA SDHAF3 SDSL SEC23B SESN1 SH2B3 SHD SHISA5 SKA2 SLC25A13 SLC2A1 SLC35G1 SLC37A4 SLC44A2 SLC71A2 SMAGP SMNDC1 SNAP25 SOWAHA SPOCK1 SSR4 SST ST6GALNAC4 ST6GALNAC5 ST8SIA2 STAC2 STC2 STMN2 STOM SUCLG1 SUGT1 SUV39H1 SYT4 TANC1 TAX1BP1 TCF7L2 TFDP2 TGFBR2 TGOLN2 TLE2 TLE4 TMED1 TMED9 TMEFF2 TMEM100 TMEM14A TMEM151A TMEM204 TMEM50B TMEM51 TMOD2 TMUB1 TNFRSF21 TNRC6B TPM1 TPRKB TRIM13 TRIM4 TRO TRPC4AP TSC22D1 TSHZ1 TTF2 TUFM UBAC2 UBL4A UBR7 UCKL1 UCP2 ULK1 USO1 UTP11 VGF VRK1 WARS1 WASL WBP2 WDR54 XRCC3 YBX3 YPEL3 YTHDF1 YWHAG ZBTB33 ZDHHC11 ZDHHC6 ZMYM6 ZNF274 ZNF280D ZNF322 ZNF581
Column: pone.0040816.s004.docx-0-Gene_Symbol
Caption: or WT-v lines. The complete list of all 405 unique DEGs is available in **Table S1**  List of all 405 unique genes differentially expressed (fold change >1.5, adjusted p<0.1) in both DoxR-v cell lines relative to their parental (WT) lines, and not differentially expressed in the DoxR or WT-v lines. (DOCX)  Click here for additional data file

Paper: PMC3400660
